Paper: PMC10214600
Source: Rummagene, which extracts columns of genes from supplementary tables. Genes are given as human symbols even where the study used another organism, and not in the table's order.

Column: 13287_2023_3381_MOESM1_ESM.docx-0-Unnamed_1; 13287_2023_3381_MOESM1_ESM.docx-1-Unnamed_1
Caption: to obtain single-cell suspensions. The suspensions were added into RPMI complete medium (v/v = **1**)  Additional file 1: Figure S1. Flow cytometry detection of MDM polarization markers. Table S1. Immunophenotype of the MSCs isolated from human adipose tissue, bone marrow, gingiva, placenta, and umbilical cord (2D cultures). Table S2. Immunophenotype of the MSCs isolated from human adipose tissue, bone marrow, gingiva, placenta, and umbilical cord (3D cultures). Figure S2. Characterization of AT-MSCs, BM-MSCs, G-MSCs, PL-MSCs, and UC-MSCs by flow cytometry (2D cultures). Figure S3. Characterization of AT-MSCs, BM-MSCs, G-MSCs, PL-MSCs, and UC-MSCs by flow cytometry (3D cultures). Figure S4. The differentiation potential of the isolated cells
Genes (6): CD19, CD34, CD44, NT5E, PTPRC, THY1
